Paper: PMC11234227
Gene lists read by software from the paper's tables and supplementary files (Rummagene). Names were converted to human gene symbols, whatever the organism studied; row order is not kept.

Column: ijbsv20p3497s1.pdf-0-ISG15
Genes (7): TAPBP, B2M, ERAP1, IFIT1, TAP1, HLA-B, TAP2
